Paper: PMC12637301
Gene lists read by software from the paper's tables and supplementary files (Rummagene). Names were converted to human gene symbols, whatever the organism studied; row order is not kept.

Column: FSB2-39-e71117-s004.docx-0-Nearest_gene
Genes (56): ABCC8 ADAMTS7 ADAMTS8 ADAP2 AIG1 ANGPT1 ANO1 ARID5B CACNB2 CBFA2T3 CCDC197 CCNE1 CDKN1A COL6A3 CPEB4 CTIF DCDC1 EDN1 ELN ESR1 FBN1 FGD5 FGF5 FGGY FHL3 FLNB GATA2 GEM GNAO1 HAS2 LPAR1 MASP1 MBD5 MED13L MFHAS1 MLH1 MSRA NOC3L PIGL PRDM6 PTPRR RYR2 SCAI SLC24A3 SMG6 SPSB1 STAT6 TBX20 TCF7L2 THSD4 TNRC6B ULK4 USP15 VTI1A WWP2 ZNF827

Column: FSB2-39-e71117-s019.docx-0-Supplemental_Table_S7_Information_of_verified_genomic_loci_of_MTAG-TAA_with_N-GWAMA_6
Genes (47): ABCC8 ABCC9 ADAMTS7 ADAMTS8 AIG1 ANGPT1 ANO1 CACNB2 CBFA2T3 CCNE1 CDKN1A COL6A3 COPRS CPEB4 CTIF ELL2 ELN FBN1 FBXO32 FGD5 FGF5 FIGN FLNB GATA2 GNAO1 MASP1 MFHAS1 MSRA NOC3L NRBF2 OSR1 OTUB2 PI15 PRDM6 SCAI SEMA3D SLC5A3 SMG6 SPSB1 STAT6 THSD4 TNRC6B ULK4 USP15 WWP2 ZNF18 ZNF827

Column: FSB2-39-e71117-s011.docx-0-Nearest_protein-coding_gene
Genes (15): COL6A3 ELL2 ELN FGD5 FGF5 FIGN FLNB MASP1 MFHAS1 MSRA NOC3L PI15 SEMA3D SPSB1 ULK4

Column: FSB2-39-e71117-s016.docx-0-Gene; FSB2-39-e71117-s016.docx-0-Symbol
Genes (21): ACVR2A ADAMTS8 ANGPTL1 APPL2 DPY19L1 EDN2 LRP1 LRRFIP2 MPPED2 MRPS6 NOL7 PRDM6 RANBP9 SLC5A3 SVIL TBX20 THSD4 ULK4 USP15 ZEB2 ZNF292

Column: FSB2-39-e71117-s017.docx-0-Gene
Genes (34): ACVR2A ADAMTS8 ANGPTL1 APPL2 COL6A3 DPY19L1 EDN2 ELL2 ELN FGD5 FGF5 FIGN FLNB LRP1 LRRFIP2 MASP1 MFHAS1 MPPED2 MRPS6 MSRA NOC3L NOL7 PI15 PRDM6 RANBP9 SEMA3D SLC5A3 SPSB1 SVIL TBX20 THSD4 ULK4 USP15 ZEB2
